Paper: PMC11542337
Source: Rummagene, which extracts columns of genes from supplementary tables. Genes are given as human symbols even where the study used another organism, and not in the table's order.

Column: 12885_2024_Article_12057.nxml-Table_1-Unnamed_11
Genes (7): ADA2, GEM, MGAM, MPG, PACC1, RUNX1T1, UTP25
